Paper: PMC12523088
Gene lists read by software from the paper's tables and supplementary files (Rummagene). Names were converted to human gene symbols, whatever the organism studied; row order is not kept.

Column: 12964_2025_2401_MOESM1_ESM.xlsx-Gene_Table-Unnamed_3
Genes (89): CCL16, C5, CXCR1, CCL1, IL10RA, CCL26, CXCL5, CCL13, IFNA2, IL1R1, IL17C, CCL11, GAPDH, CXCL13, IL7, CCL5, VEGFA, IL5, IL27, CSF2, CXCR2, CCL20, IL17A, FASLG, IL1RN, CX3CL1, OSM, TNFRSF11B, IL1A, TNFSF10, IL21, IL10RB, BMP2, MIF, CCL17, LTB, IL16, CCR8, ACTB, CCL7, CCR6, CXCL1, IFNG, CCR3, TNFSF13, CCL8, IL9, CXCL10, IL15, IL3, CCL4, B2M, TNFSF11, CCL3, NAMPT, CXCL2, IL17F, IL33, HPRT1, IL1B, TNFSF13B, CSF1, CCL15, LTA, CCL22, CXCL12, SPP1, CXCL3, CCR2, CXCL8, CCL2, CCL24, CCR1, CCL23, CXCL9, TNFSF4, IL5RA, CX3CR1, CXCL11, RPLP0, CXCL6, TNF, CD40LG, CCR5, IL13, CCR4, AIMP1, CSF3, IL9R

Column: 12964_2025_2401_MOESM1_ESM.xlsx-Fold_Regulation-Figure_5A
Genes (86): IFNG, CCL17, CCL4, B2M, IL21, CCL20, CCL3, CCL22, CCL26, IL27, TNFSF13B, CCL7, CCR4, IL5, CXCL11, CX3CR1, IL1R1, CXCR2, IL17A, IL1RN, CXCL6, CCL16, CXCL9, BMP2, IL17C, CXCL12, SPP1, TNF, IL7, CSF1, MIF, CXCL10, CXCL5, CCL13, CSF3, CXCL8, CCL8, CXCR1, OSM, LTA, IL3, CCL15, IL13, CXCL3, IL10RA, CXCL2, NAMPT, GAPDH, IL15, TNFRSF11B, TNFSF4, IL9R, CCL24, RPLP0, CCL23, TNFSF13, CCR5, IL1A, AIMP1, IL33, IL9, FASLG, CCL5, IL5RA, LTB, CCL11, IFNA2, CSF2, CCR3, CD40LG, IL17F, CXCL13, IL1B, CCL2, HPRT1, TNFSF10, CCR2, CCR8, CCR6, IL10RB, CCR1, ACTB, VEGFA, TNFSF11, CXCL1, C5

Column: 12964_2025_2401_MOESM1_ESM.xlsx-Fold_Regulation-Figure_5B
Genes (20): CXCL5, IL21, CCL26, TNFRSF11B, IL27, CCL2, IL33, IL1A, C5, CSF2, IL10RA, IL7, IL17C, HPRT1, CCL20, IL1B, CCR5, CXCL3, CCL5, CXCL2
